Paper: PMC8336016
Source: Rummagene, which extracts columns of genes from supplementary tables. Genes are given as human symbols even where the study used another organism, and not in the table's order.

Column: 40478_2021_1234_MOESM2_ESM.xlsx-Supplementary_Table_6-Unnamed_3
Caption: A 96-year-old female (RedPenMC), carrying the pathogenic GRN mutation (p.Tyr**2**)  Additional file 2. Supplementary tables
Genes (1119): PILRA, MT3, ITGB1BP1, SLC24A3, MARCKS, CCND3, PRICKLE1, USP37, ADAMTS10, SLC22A6, CLYBL, F13A1, SLC7A2, CADM3, ZSWIM6, BMPR1B, ST6GAL1, TAB2, GTPBP10, MACROD2, SNX10, STXBP5L, CD84, APOLD1, KLF6, SNN, PDLIM5, LY6E, BEX2, IPCEF1, PEBP1, TARBP1, LMO4, ATP6AP1, TSPYL1, CRB1, HP1BP3, TMTC2, WWC1, POU2F1, RCAN2, CAPN2, AOPEP, TNRC18, GPM6A, KDM1B, EIF1AX, HINT1, ADGRL3, PRRC2C, CALM3, DNM1, ADCY2, PSMC3, UQCR10, ABR, DPP10, CPLX2, REL, C1QB, PTPRG, CYCS, RPL29, NCOR2, SFXN5, CHCHD2, CDK6, FMN2, EPHB1, RPGR, HSP90AB1, SLC9A6, TUBB, SNED1, CHST9, ORC2, SASH1, COL19A1, ABLIM1, PLCB1, SAMSN1, PCDH17, BNC2, RUNDC3B, LRRC37A3, TTC14, SOBP, FOLH1, PPP1R1B, CCP110, NUDT14, SF1, NECAB1, HFM1, F3, TFEC, ANKRD30B, TOMM20, ANO8, LRRC7, ZNF704, DNAJC6, N4BP2, RIC8A, POM121, PCP4, SDK1, NPTXR, GDI1, DYRK2, STIM2, SUB1, KIAA1217, VWA3A, ADGRA3, PARD3, HPCA, CD44, ITSN1, YWHAB, THRB, LRRTM4, CFAP54, ZCCHC7, PITPNC1, TUBB2B, TMEM65, SLC8A2, VPS13D, DCLK2, PRKCA, DYNLL2, RPL27, FAM184A, ZNF322, COL5A2, RRM2B, NDUFS5, DIRAS2, RTN1, ATP1A3, SMIM35, DMD, C1QL1, METRN, HPCAL4, GRIK4, LRRC41, SLC12A2, FTH1, COL21A1, BMP2K, SAP18, SLC13A3, R3HDM1, KIF5C, DCC, SLCO4A1, KIAA1671, PTPRD, PCBP1, CALY, CLDN10, GRM3, PIP4K2A, COL4A5, COL15A1, NRXN3, PCDH15, H2AZ1, ENOPH1, PLXDC2, CIRBP, SPOCK2, ATP6V1E1, FAU, HIP1R, TPD52L2, ZNF385D, LCNL1, SREBF2, EFNA5, PRKAR1B, MYO16, UBA52, NCS1, ABI3BP, DMTN, RPS6KA3, KLHL12, CACNA1B, TMEM132B, ARFGEF1, SERINC3, RAPH1, SRP14, OSBPL3, TMC8, CLEC5A, ATP6V1F, ZNF462, P2RY12, ARHGEF4, SLC66A2, ARF1, ROR1, SH3BGRL3, PGM2L1, CAMK2G, PLPPR1, RNPC3, S100A1, CNP, RUNDC3A, DPP6, BDP1, HNRNPC, TM6SF1, CAMK2N1, COL11A1, ANKRD36, MYO1F, GULP1, RAPGEF5, SCAMP5, BSN, CLK2, SYN3, ATG7, GRAMD1A, PPP1R9A, H3-3B, SPARCL1, NELL1, CARMIL1, LIFR, NAV2, NEGR1, PDZRN4, GNG7, CD9, SLCO1A2, PTN, MPPED1, CYP4F12, SEC23B, ZNF536, PDZRN3, PCDH7, ETV1, SVEP1, ATP1A2, BTF3L4, ASPHD1, RPS23, TUBB4B, ZBTB21, MOG, BCAN, GFOD1, DDB2, CTNNA3, ZNRF3, CLIP3, CHRM5, RIMS3, TMEM59L, MSI2, RAMP1, RRAS2, OGN, KAZN, ABCA2, LDLRAD3, RPL41, PLEKHB1, PRB2, RPAIN, SNCG, PNMA2, GALC, FLRT2, MAPT, COL5A1, BEX4, RPL30, NXPH2, RPL6, KCNK13, DAB1, IL1RAPL1, DLGAP4, SFMBT2, ATP6V1B2, ATP5IF1, GPRC5B, CEMIP, CCNI, GMDS, PDE8A, EYA2, HOPX, METAP1, FAM13A, SGIP1, TXNRD1, PDZD2, PFKFB2, DOCK9, MRPL41, ADAMTS9, GLUL, PPP3CA, RPL13, PMP2, PDS5A, TXNIP, MAP1B, GJA1, NDRG2, B4GALT6, YWHAG, SCN1A, BHLHE40, GJB6, MT1G, CSF1R, RAB6B, ARHGAP28, GABRG1, PDE3B, AEBP1, SPOCK3, CHN1, DDAH1, EGFR, AOAH, THAP7, TAGLN3, DUSP26, SCAND1, RPL35A, GPC6, ST6GALNAC3, GHITM, VTI1B, FBXL16, APLP1, SLC25A44, SLC35F3, GABRB2, CCDC85B, RPL24, ABCD2, RPS15, SLC8A1, APLP2, PLAG1, LPP, ARHGAP24, CKB, KLC1, ISCA1, CHLSN, H3-3A, NMNAT3, GMCL1, CASD1, TMPRSS5, SHROOM3, QDPR, SELENOP, RGR, SYTL3, SLC14A1, CNTNAP4, APOO, DNER, QTMAN, SCN3B, RPS19, SGCD, YWHAH, DOCK7, AK5, THRA, ARAP2, BSG, SEZ6L2, WWOX, NLRP1, AMBRA1, FGFR2, ATP1A1, CEP295, TTN, APOE, KIF3C, PFN1, MT1F, TENM2, MRPS26, SET, CLDN11, STX1B, LIMCH1, RASGEF1B, TUBB2A, UQCRH, CTNNA2, NAP1L3, C1QA, CHN2, BEX3, FOXP2, PFDN2, ASTN2, AP3B1, ATP10B, PJA2, LYNX1, ZFAND5, COXFA4, CATSPERG, TPCN1, PBX1, TNC, MYO9B, EPB41L4A, KCNH8, UBR5, PHYHIP, EPHX1, ZFYVE16, SGK1, ITM2A, UBC, PRPF40A, SPOCK1, SNX29, PCSK2, SOD1, ANO4, ATP2B1, CADM1, PALM2AKAP2, ST6GALNAC5, CCDC30, MAP4K4, CDK5R1, DDX3Y, BACE2, ABCA8, FAM13C, MS4A6A, FGD6, RPL19, PPP2R2B, NDFIP1, MAPK1, ENTPD2, TXNDC11, APOD, POU6F2, AMER2, ATP5ME, NFIX, CEND1, RPS27A, RNF144A, KIF6, GPR162, MLF2, AHI1, DENND4C, CRABP1, GRAMD2B, PRDM6, NALCN, SESTD1, CREG2, ITPR2, DHFR, CAMK2B, MAPRE3, SNAPC1, MYRFL, SEMA6D, TSPAN7, FAM149A, VSIR, SNAP25, FBXO2, VAV3, SOCS6, ELOB, SLC6A20, PSD, CAMK2A, MGA, CRYAB, STK33, TMEFF2, EHD1, PEX5L, USP10, RETREG2, TPI1, CCT4, POLR2E, EML4, C8orf34, TRPM3, CFL1, SLC24A2, TAFA2, SACM1L, RGS6, ACTG1, NDUFS2, NOS1, SMOC1, METTL24, PLXNB1, MZT2B, PTPRJ, TUBB4A, VSIG4, MITF, HIF3A, DRC11, SAMHD1, ENSA, DSP, RPS4X, RPSA2, HNRNPF, PDP1, RPL8, ECE1, CDKL1, CNRIP1, FAM117B, RPL28, ADAMTSL3, HEG1, CNDP1, SYP, ADGRV1, AGO2, BICC1, COLEC12, NFATC2IP, LRRIQ1, GRID1, PCDH9, CALM1, METTL25, COX14, EEF2, DGKB, OPALIN, MAML2, STUB1, DOCK10, NRG3, FYN, NACAD, CLMP, STK10, CTNND2, S100A6, TTLL7, THY1, RCAN3, CABLES1, TMEM232, THSD7A, ZDHHC16, STK39, SNCA, GMPS, NKTR, CDH11, RPL14, FMN1, UNC13C, LSAMP, VPS26A, PRKG1, VPS36, GAD1, HEPACAM, CNTN3, SRPRB, HPSE2, ARHGDIG, JPH4, TIMP3, ANK2, RHBDD2, TTC9B, SULT4A1, NEBL, IDI1, ANKRD30BL, FCRL6, LRP1B, ZFP36L1, SCG5, HDAC9, ARHGEF26, CMTR2, SLC22A17, PARD3B, SYT11, MCHR2, SYT14, CHST11, SLC39A12, FBLN5, TXLNG, CYTH1, AQP4, MID1IP1, VGF, KANK1, APBB1IP, TAF1D, TOX, LDHB, KDR, MAGI2, RUNX1T1, DCDC2, ST3GAL5, DENND11, SLPI, SLC16A1, CA3, CSMD1, ADAMTS17, FHIT, PDE10A, TUBA4A, FYB1, RIT2, MTCH1, RTL8C, RGS4, SORCS2, MBP, CCDC184, GLIS3, PPHLN1, CCK, GNAO1, UBE2M, TBK1, TF, SPTY2D1, ALDOA, NEK6, GAP43, MAG, KCNJ10, ATP5F1B, PLP1, RPS14, FKBP8, LUC7L3, LY6H, HBA2, ZNF98, NRGN, GRM5, PCSK6, NPTX1, GPI, DNAJA1, MGST1, ST8SIA4, APP, MSX1, IGFBP7, DCLK1, SLC17A7, RBFOX1, EIF4A2, EPN2, BEX1, SV2A, STMN2, IGFBP3, FAT3, RBMS3, ROGDI, BCAS1, CHL1, CAMK2N2, BMP5, HS3ST5, ADGRL2, PICALM, ESRRG, TMEM184C, ZBTB38, DYNLL1, PITPNA, KCNN2, SH2B1, ADSL, SARAF, KCNMB2, SNCAIP, DYNC2H1, PMP22, ADAM12, KCTD12, ITGAV, SHROOM4, ROBO1, CHGA, SLC1A4, NTM, HECTD4, PAQR6, CACNA1A, ERBIN, ENC1, SPTBN1, SLC5A11, COX7C, PCCA, RORA, ENTREP1, CAT, BCORL1, CELF2, HS6ST1, SERINC1, OSBPL9, NR4A1, ATP1B2, KTN1, CNTRL, SKP1, SYK, SYNPR, PEX3, GABARAPL2, CERCAM, PARD6A, OAZ1, MGAT4C, EID1, MATN2, CBLN2, HSD11B1, ADAMTS12, SNTG1, NPAS3, RAB6A, NIPSNAP2, KLHL4, RPLP0, ANKRD18B, CA2, SERF2, ZBTB16, TFRC, MYO15B, KSR1, DEXI, SYT2, SVIL, DAPK1, SLC4A4, NMRAL1, PDE3A, TANC2, KCNH5, PRNP, EXT1, ADCY5, DYNC2I1, ANKRD44, NPTX2, FAF2, DHCR24, TENM4, DDN, NOMO1, CD86, TBL1XR1, RHBDF2, NLGN1, CACNA2D3, HDLBP, MAST3, UBB, EIF1, PDE1C, SAMD4B, WDR36, TCEAL2, CHD7, NDRG4, BASP1, TMEM160, GPM6B, EMID1, SLIT3, CPVL, GTF2H5, TPT1, GRIN1, CSK, MLLT11, CEP290, INSIG1, HDAC4, RABAC1, STYX, TPD52L1, GUK1, GNAS, CCDC88A, TMEM132D, CTXN1, STMN1, ACSL6, RANBP3L, GEM, TBXAS1, YPEL3, CLSTN2, SLC47A1, ADARB2, CLSTN1, MOBP, RPL4, EEF1A2, THUMPD2, STAMBPL1, SYT4, KIF5A, ASTL, LPCAT4, RNF19A, NFASC, ACSBG1, MSRA, FKBP5, CHMP5, RPL15, CADM2, ZFPM2, SELENOW, REEP5, ENOSF1, SELENOK, RASL10A, PPFIA2, ATP6V0E2, CPQ, ENO2, YIF1B, SYNE1, NDUFA8, OXR1, CCSER1, EFEMP1, NCAM2, NAPB, PIK3R1, PTPN14, FNBP1, TUBA1A, BAD, C1orf52, KIF26B, ANP32A, VSNL1, PLD3, RPL10, ATP6AP2, JUND, CNTN5, SLC6A11, SOX5, PCSK1N, RYR3, PTCHD4, PREPL, CACHD1, MAP1A, ACTB, SLC5A5, NAALADL2, HSBP1, PNISR, PRDX6, ENO1, DOCK1, ANKRD55, NTRK2, SLC25A6, ELN, PRKD1, TESPA1, SETBP1, FKBP1A, DENND2A, PON2, FAM20A, ZNF358, SAMD4A, USP11, RIN3, SERPINI1, MTURN, TLE5, ASPNAT, ATP2B2, RASGRF2, BRINP2, SORBS1, COPZ1, RTN4, SLC60A1, PAG1, CHGB, TMEM130, TMSB4X, PRELID1, MEIS2, FAM107A, OGFR, NUDT3, PTMS, RFX4, CHCHD10, PRDX3, P2RX7, RUNX1, ZNF254, STXBP1, BBLN, DDX5, GSTP1, MACF1, PFKFB3, SNTA1, ARPP19, INPP5D, ENG, PTMA, SLC22A8, TULP4, ITM2C, EIF3H, TOB1, OPCML, PCDH11X, RNF220, NCDN, NBPF1, PDE8B, GABRA1, ELL, RAB3A, CAPZB, MAP2, PTPRZ1, OAZ2, SLC38A11, MAF, YWHAE, DSCAM, PRODH, FGFR1, TRIM66, WBP2, PPP1R16B, LANCL2, GSK3A, GABRB3, ATP5MC1, PLA2R1, ALCAM, LIPA, ITM2B, PSAP, CDH20, RORB, CAPN3, ELMO1, ZFY, TSHZ2, RFTN2, CDH12, TMEM219, STMN3, GRIK1, PSD3, SLC9A9, FTL, SYN1, DOCK8, EPHA7, PPFIBP2, BCL6, ANKRD36C, LMTK1, GTF2IRD1, CPLANE1, CPLX1, CAMKV, SERPINB6, ENHO, SLC35D4, SNRNP25, SYT1, NCAN, JUN, OLFM1, HS3ST4, APC, ATP5F1D, AGAP4, RPS3, FRZB, IDS, SHLD1, FRAS1, SNCB, PKM, SOX17, MBNL1, HCFC1R1, ADAMTS18, MMD2, ZNF512B, LONRF2, SIK1, GLRX3, DOCK3, LHX2, DKK3, FAIM2, ARHGAP15, MIPOL1, NKAIN2, MTREX, ABCF2, ZFR2, SGCZ, KCTD8, TMEM154, KCNAB2, APBB2, UCHL1, CPED1, PRKAR1A, NRG1, RIMS1, SYNDIG1, CACNA1D, LHFPL2, C19orf12, B2M, CD81, PHLPP1, PTK7, LAMA2, LRIG1, CPE, PAMR1, ATP6V0B, LMO2, ITGB4, CLIC4, GNPDA1, CTTNBP2NL, PNRC1, TUBA1B, DGKG, SEMA6A, ABCD3, EIPR1, DNAH7, VPS50, C10orf90, KIF1A, PWWP2B, RGS20, TCF12, CDKN2D, SERPINI2, COX4I1, B3GALT1, EYS, PPM1H, LSM10, NTRK3, SEMA3C, PEA15, TIAM2, HIP1, RAB3C, STK4, CRLS1, TCEAL6, PHLDB1, ZC3H13, NCKAP5, GALNTL6, PLCXD3
